Gene lists read by software from the paper's tables and supplementary files (Rummagene). Names were converted to human gene symbols, whatever the organism studied; row order is not kept.

Genes (9): LOXL2, TNFRSF10B, GUCY2C, CD40, SLC44A4, PSCA, TFRC, VEGFA, HGF
Column: life-11-01187.nxml--Surface_Protein_in_Pancreatic_Cancer
Caption: healthy cells. Pancreatic cancerous cells overexpress several surface proteins as compared to healthy cells (**Table 3**)  Surface proteins in pancreatic cancer cells that can be recognized by the antibodies or aptamers immobilized over the nanoparticle’s surfacesTFRCFCDR5LOXL2HGFPD-1/PDL1VEGFHER2 or ERBB2EGRFIGF-IRPSCACD40GCCCA19-9SLC44A4

Paper: PMC8620707
